Paper: PMC7343709
Source: Rummagene, which extracts columns of genes from supplementary tables. Genes are given as human symbols even where the study used another organism, and not in the table's order.

Column: Table_6.XLSX-Sheet1-Gene_Name
Caption: with at least two unique back-spliced reads through RNA-seq analyses (detailed information shown in **Supplementary Files 6**)  Click here for additional data file
Genes (52): NBAS, CPEB4, TET1, BRD10, TC2N, BAZ2B, CCDC149, PJA2, PRPF40A, AFDN, PRKAR1A, PTP4A1, STT3B, ELF2, TTC7B, TBC1D22A, TAF4B, XPO4, MGA, CCT3, RABGAP1, MYO5C, FCHSD2, SUGCT, ACACA, WAPL, UBAP2, TLK1, CFDP1, PDCD4, CDK13, BRD4, CHD2, PICALM, LSM14A, IFNGR2, RNF138, RALGAPA1, ZMYND11, KDM5B, PAN3, ATL3, TUT7, NCOR1, VAPB, EPCAM, PSD3, QRICH1, REV1, USP3, CHD7, PAWR
